Paper: PMC12422274
Gene lists read by software from the paper's tables and supplementary files (Rummagene). Names were converted to human gene symbols, whatever the organism studied; row order is not kept.

Column: peerj-13-19892-s002.xlsx-Table_S1-Table_S1_167_ERGs_used_in_this_study
Genes (167): SH3BP5 SLCO2B1 THEMIS2 ARHGAP18 EMP3 SPI1 SLC7A7 SOCS3 ITGAX PPARG FABP4 SLA ASPH CSTA C5AR1 FPR1 BHLHE41 KLF4 RGCC SAMHD1 S100A9 LYZ MMP14 AQP9 THBD ALOX5 VCAN IER5L TNS3 PDLIM1 TUBB6 CYBB EMILIN2 SLC11A1 BCL2A1 MNDA FRMD4A FBP1 PDIA4 PNPLA6 STX11 SLC15A3 CYRIA MMP19 C1orf162 ODC1 RBP4 C1orf56 IGFBP2 CCL2 IL1A SIGLEC1 VSIG4 HCST ARRDC4 DOCK4 MCOLN1 CCL18 MITF ACP5 ALDH1A1 IL6 CAV1 PDIA6 CXCL16 MOB3B C1QC OSCAR PTGER4 PCOLCE2 EREG SLC31A2 CD36 BASP1 FCGR3A SIRPA S100P PECAM1 LIPA NCF2 SLC16A6 KCTD12 MS4A7 GPR65 TIMP1 IL3RA LAPTM5 VIM LILRB3 EMP1 ITGB8 CD68 SGK1 MMP9 TYROBP MRC1 A2M LY86 TESC MATK OTUD1 DAB2 QKI LST1 PLBD1 PAPSS2 MARCO GLDN CD300E TTC39C CAT EMB CYP27A1 SDS MCEMP1 SPP1 FBXO32 FOSB LBH FGR FCN1 PIK3IP1 DUSP4 TTYH3 OLR1 PMP22 RETN APOC1 PTAFR LAIR1 ACE CD93 TLR4 FCER1G C1QB SAA1 PILRA COLEC12 TFF3 HBEGF SMAD7 PLAU JUND PER1 FERMT3 BATF H1-2 GLIPR2 C1QA IL1B EPB41L3 RCAN1 SERPING1 MSR1 CD37 HCK CD163 ABCG1 ENG MS4A4A JUNB FABP5 CCRL2 RGS16 CD52 CD83 CFD
